Paper: PMC2962265
Source: Rummagene, which extracts columns of genes from supplementary tables. Genes are given as human symbols even where the study used another organism, and not in the table's order.

Column: ijbsv06p0627.nxml--Gene_symbol
Caption: within porcine QTL chromosomal regions, and 37 have marked deletion effects in mice (Table **6**)  Genes showing co-localizatin with QTL regions or deletion effectsCytoskeleton, muscle contraction and extracellular matrixGAMTANKRD2PLEC1TNNC1COL4A1CRYABCSRP3TTNMYL2CASQ2Cell signalingPPP2CAIRS1MAPK6EGFGHRS100A1CSNK2A1Protein synthesis, proteolysis, and protein transportMEF2CGATA6RPL35ARPL36AIGF2PKBUBCCAPN3APPPSMC6Glycolysis and metabolismPGAM2ALDH2MBPFKFB3ND6ATP6V1G1GPD1HBBPFKMAMPD1TCAPCell cycle, cell growth, and cell deathBNIP3LCLIP1PPP3CBCDK4RAF1IGFBP5IGF1Others/unknownB2MAQP3POPDC3NUCKS1
Genes (5): RPL32, CDKN3, PTEN, PDK1, PIK3CG

Column: ijbsv06p0627.nxml--Gene
Genes (48): RAF1, PLEC, CAPN3, GAMT, ALDH2, PSMC6, IGF1, MEF2C, B2M, CLIP1, ANKRD2, IRS1, PPP3CB, ATP6V1G1, AMPD1, MAPK6, TNNC1, MYL2, COL4A1, NUCKS1, GATA6, TTN, CASQ2, RPL35A, APP, PPP2CA, MT-ND6, CSRP3, CSNK2A1, UBC, POPDC3, CDK4, PGAM2, AQP3, RPL36A, IGFBP5, CRYAB, MB, IGF2, TCAP, GHR, S100A1, PFKM, HBB, GPD1, EGF, PFKFB3, BNIP3L
